Paper: PMC9713038
Source: Rummagene, which extracts columns of genes from supplementary tables. Genes are given as human symbols even where the study used another organism, and not in the table's order.

Column: JHA2-3-1209-s001.docx-0-Gene_name
Caption: to analyze gene alterations and mutant allele burden of 54 myeloid‐neoplasm relevant genes (Table **S1**)  Supporting Information  Click here for additional data file
Genes (26): CBL, BCORL1, BRAF, EZH2, ASXL1, IDH2, IKZF1, GNAS, ATRX, CBLC, CSF3R, GATA2, HRAS, ETV6, CDKN2A, JAK2, FLT3, DNMT3A, CBLB, IDH1, GATA1, BCOR, FBXW7, CEBPA, CALR, CUX1

Column: JHA2-3-1209-s001.docx-0-Gene_name_1
Caption: to analyze gene alterations and mutant allele burden of 54 myeloid‐neoplasm relevant genes (Table **S1**)  Supporting Information  Click here for additional data file
Genes (27): MYD88, KDM6A, PDGFRA, RAD21, SMC1A, TP53, SF3B1, PTEN, STAG2, KIT, NRAS, RUNX1, JAK3, KMT2A, ZRSR2, KRAS, WT1, U2AF1, PTPN11, SMC3, MPL, NOTCH1, SRSF2, PHF6, SETBP1, NPM1, TET2

Column: JHA2-3-1209-s001.docx-3-Genes
Caption: to analyze gene alterations and mutant allele burden of 54 myeloid‐neoplasm relevant genes (Table **S1**)  Supporting Information  Click here for additional data file
Genes (39): SRSF2, BCOR, NRAS, GNAS, SMC3, ZRSR2, DNMT3A, NPM1, IKZF1, CEBPA, JAK2, WT1, EZH2, CALR, RAD21, SETBP1, U2AF1, KRAS, RUNX1, IDH1, KDM6A, MPL, TP53, ETV6, PTPN11, CBL, GATA2, SMC1A, PHF6, STAG2, NOTCH1, TET2, BCORL1, SF3B1, ASXL1, STAG1, CUX1, KMT2A, KIT
